Source: Rummagene, which extracts columns of genes from supplementary tables. Genes are given as human symbols even where the study used another organism, and not in the table's order.

Genes (12): BACE1, GABBR2, HMGB2, HTT, LRRK2, MAPT, NDP, PINK1, REST, SHANK2, SORL1, UCHL1
Column: fnmol-14-714768.nxml--Binding_partners
Caption: level in the nucleus, and those responsible for post-transcriptional regulatory mechanisms in the cytoplasm (**Table 1**)  LncRNA regulatory mechanisms and their contribution to CNS disordersPRC2RESTREST, PRC2NDHMGB2Multiple RBPsQKI, SRSF1SORL1GPR51BACE1SHANK2PINK1LRRK2HTTUCHL1MAPTMultiple (splicingfactors, miRNAs,epigenetic regulators,transcription factors,chromatin)

Paper: PMC8327212
